Source: Rummagene, which extracts columns of genes from supplementary tables. Genes are given as human symbols even where the study used another organism, and not in the table's order.

Genes (18): BST1 CCDC62 DDRGK1 FGF20 GCH1 GPNMB HLA-DQB1 INPP5F LRRK2 MAPT MCCC1 RIT2 SIPA1L2 SNCA STK39 TCEANC2 TMEM175 VPS13C
Column: v1.xml-Table_3-Unnamed_1; v1.xml-Table_4-Unnamed_1

Paper: PMC5915345
